Source: Rummagene, which extracts columns of genes from supplementary tables. Genes are given as human symbols even where the study used another organism, and not in the table's order.

Genes (168): RAB21, C3, PABPN1, MYH9, DSTN, EVPL, RPS27L, SBSN, NAPRT, ALDOA, AHNAK, GYG1, ATP5F1A, RACK1, NUCLEOLIN, TUBA1B, UBE2N, TPM3, PCBP1, DSC1, PHB1, MTAP, RPS14, SEC23B, RBBP4, PKP1, LMNB1, PSMB6, YBX1, ENO1, HRNR, SLC25A3, PDLIM2, SERPINB12, DSG1, TXN, UBA52, KLC3, FGA, CTNNB1, CSF2RB, TWF1, RPS3, LSM5, RPL22, POF1B, ALOX12B, CALM2, COPZ1, HNRNPL, CRIP2, UBE2V1, SCEL, CDC42, SSBP1, S100A14, NPEPPS, RPL28, HNRNPK, DSP, DHRS1, ATP5F1B, NCCRP1, RCOR1, TRIM29, TGM5, ARG1, MAP4, MGST2, ANXA2, PKP3, SPCS2, ZC3HAV1, SCFD1, PHB2, P4HB, ZNF185, CSTA, APEH, YWHAQ, FLG2, NAGK, MDH2, RNH1, ACTBL2, PHGDH, RAVER1, PLP2, FASN, SLC25A11, EPPK1, HEPH, YWHAZ, ALDOC, EIF3M, MAL2, VAT1, RAB11A, LYPLAL1, UTS2, FGB, MCM3, HNRNPUL1, RPS2, NIT2, RPL15, HNRNPAB, SFN, PTPRS, PPP1CB, VSIG10L, ACTN4, LGALS7, EIF6, RELL2, ARNT2, PSMA3, HSPA5, LYZ, ELN, CPSF7, HSPA9, GSDMA, UBA1, HSP90AB1, EIF4G1, CBR1, TPPP3, ALYREF, JMJD7, VARS1, EIF2S1, HNRNPM, MYH14, DMRTA1, ATP5F1D, RPS5, SPRR2E, CAPG, PPL, VAMP2, CLIC1, DBI, SYNCRIP, AP1S1, HNRNPC, MACF1, NACA, VDAC1, RPS20, SF1, HNRNPA2B1, JUP, RAN, CALML3, FLG, SYNE1, SPRR1B, PA2G4, MYL6, CASP14, FLNA, FABP5, PABPC1, PLEC, PRDX1, PKM, PTBP1
Column: Table2.xlsx-蛋白简表-Gene_names
Caption: Click here for additional data file

Genes (39): PABPN1, RAN, PABPC1, NUCLEOLIN, HNRNPC, FLG, TUBA1B, CSF2RB, HNRNPL, SERPINB12, LYZ, DSG1, SFN, ZC3HAV1, SPRR1B, SYNCRIP, YWHAZ, RAVER1, MCM3, HNRNPK, DSP, AHNAK, UBA52, ANXA2, HNRNPA2B1, FABP5, SF1, ACTBL2, MAP4, LGALS7, EVPL, HNRNPAB, HRNR, RCOR1, CALML3, MYH9, JUP, PTBP1, YBX1
Column: Table2.xlsx-EB-NEG_反-Gene_names
Caption: Click here for additional data file

Genes (164): LMNB1, FLNA, RPS3, CDC42, PSMB6, ANXA2, CBR1, APEH, MDH2, SFN, DSTN, HNRNPAB, RPS20, C3, PKP3, MAP4, PKP1, RAB11A, RCOR1, TUBA1B, ARG1, TPPP3, HRNR, SPRR1B, PTBP1, UBA52, ATP5F1A, PHB1, DMRTA1, EPPK1, PA2G4, CSF2RB, ATP5F1D, MYH14, AHNAK, MACF1, ARNT2, VAT1, HSP90AB1, PCBP1, VSIG10L, HNRNPC, SCFD1, LSM5, PTPRS, JMJD7, TWF1, MCM3, PRDX1, KLC3, SPRR2E, POF1B, UTS2, GSDMA, RPL15, ENO1, EIF3M, COPZ1, VARS1, GYG1, VDAC1, JUP, RELL2, ELN, HNRNPUL1, MGST2, EIF4G1, DSG1, TPM3, HNRNPA2B1, RNH1, MTAP, ALOX12B, NIT2, NUCLEOLIN, RACK1, HNRNPK, RPS14, RAN, DSP, PPL, PDLIM2, ALDOA, CALML3, HNRNPM, RPL22, YBX1, DBI, TXN, P4HB, MAL2, PABPN1, VAMP2, EIF6, EIF2S1, PHGDH, SSBP1, PKM, LYPLAL1, ZNF185, SERPINB12, SCEL, SYNE1, FLG, YWHAZ, ALDOC, FGA, FGB, AP1S1, RPL28, SYNCRIP, CRIP2, MYL6, DHRS1, SBSN, UBE2V1, RPS5, SLC25A11, NCCRP1, RBBP4, HNRNPL, NAGK, DSC1, CTNNB1, UBA1, S100A14, HSPA5, SF1, ALYREF, FASN, NAPRT, CAPG, CLIC1, EVPL, SEC23B, NACA, HSPA9, ACTN4, RPS27L, PSMA3, ACTBL2, RPS2, TGM5, CASP14, FABP5, CSTA, ATP5F1B, RAB21, SPCS2, MYH9, PLEC, CPSF7, UBE2N, HEPH, SLC25A3, FLG2, NPEPPS, CALM2, LGALS7, PLP2, YWHAQ, TRIM29, PPP1CB, PHB2
Column: Table2.xlsx-EB-POS_正-Gene_names
Caption: Click here for additional data file

Genes (129): ATP5F1B, ATP5F1D, RBBP4, FLG2, VSIG10L, PLP2, SYNE1, SLC25A11, ELN, MYL6, SPCS2, AP1S1, CASP14, TRIM29, PKP1, VAT1, GYG1, SSBP1, COPZ1, APEH, PLEC, FASN, VDAC1, CALM2, C3, CPSF7, ARNT2, VARS1, PHB1, ARG1, PCBP1, ATP5F1A, FGB, RPL15, HEPH, MGST2, RPS27L, S100A14, UBE2N, MYH14, TWF1, CTNNB1, RPL22, ALDOA, POF1B, PHB2, VAMP2, CLIC1, PDLIM2, P4HB, RPL28, PA2G4, PKM, MTAP, SCEL, RACK1, PHGDH, DBI, NPEPPS, NAPRT, NAGK, NACA, PPL, EIF3M, CAPG, UTS2, LSM5, RNH1, TXN, LYPLAL1, NIT2, UBE2V1, TGM5, MAL2, PSMA3, RPS3, HSP90AB1, HNRNPM, ZNF185, RELL2, TPPP3, HSPA9, EIF6, PKP3, ALOX12B, ALYREF, TPM3, EIF2S1, ENO1, HSPA5, JMJD7, SEC23B, YWHAQ, KLC3, CSTA, PTPRS, SLC25A3, RAB11A, DSTN, PPP1CB, GSDMA, DHRS1, CDC42, RAB21, SCFD1, PRDX1, ALDOC, PSMB6, DSC1, LMNB1, HNRNPUL1, NCCRP1, SBSN, FGA, FLNA, DMRTA1, RPS5, EIF4G1, ACTN4, CBR1, UBA1, RPS20, RPS14, EPPK1, MDH2, CRIP2, MACF1, SPRR2E, RPS2
Column: Table2.xlsx-EB-POS_正_-EB-NEG_反-Gene_names
Caption: Click here for additional data file

Paper: PMC9396278
